Gene lists read by software from the paper's tables and supplementary files (Rummagene). Names were converted to human gene symbols, whatever the organism studied; row order is not kept.

Genes (6): BAD BCL2 BRCA1 GAPDH PGR PSEN2
Column: oncotarget-06-17621.nxml--Name
Caption: The cDNA was synthesized with 2 μg of total RNA using random primers for **1**  Primer sequences used for quantitative RT-PCRGAPDHCyclin D1BRCA1BADBCL2PGRPS2

Paper: PMC4627333
